Paper: PMC10282049
Source: Rummagene, which extracts columns of genes from supplementary tables. Genes are given as human symbols even where the study used another organism, and not in the table's order.

Column: 18_2023_4833_MOESM1_ESM.docx-0-Gene
Caption: Supplementary file1 (DOCX 7182 KB)
Genes (17): APLP1 AZGP1 CCND2 CDHR5 CDKN1A CEACAM1 DIS3L2 GAPDH GATA3 MPZL3 NGFR QPCT RAB39B RGS5 SLC17A7 TUT4 TUT7
